Gene lists read by software from the paper's tables and supplementary files (Rummagene). Names were converted to human gene symbols, whatever the organism studied; row order is not kept.

Genes (13): STAT1, PODXL, GCH1, GBP1, IFI44L, RTL3, TM4SF1, FAM111B, DEPDC1, FZD8, MASTL, RASGRP3, KIF23
Column: ppat.1005511.s023.xlsx-Sheet1-Unnamed_2
Caption: T. cruzi growth in a genome-scale RNAi screen [119]. Within this subset of genes (**S13 Table**)  Intersection of host cell expression and functional datasets.List of human genes arising from the intersection of two datasets: (1) the set of human fibroblast genes that are upregulated in T. cruzi infected cells at 24 hpi (from S7 Table; 838 genes) and (2) the set of primary hits from a human genome-wide siRNA screen that were identified as permissive for T. cruzi infection [119] (382 genes).(XLSX)  Click here for additional data file

Paper: PMC4821583
